Paper: PMC8262153
Source: Rummagene, which extracts columns of genes from supplementary tables. Genes are given as human symbols even where the study used another organism, and not in the table's order.

Column: pore-27-1609802.nxml--ADM
Caption: 9 However, the list of classical HIF regulated genes is much shorter (∼40) [9]. (**Table 2**)  Classical HIF1A regulated genes based on key publications [6, 9]SERPINE1SLCA1/3TFTFRCTGFB3
Genes (5): AK3, ALDOA, ALDOC, BNIP3, CA9

Column: pore-27-1609802.nxml--CDKN1A
Caption: 9 However, the list of classical HIF regulated genes is much shorter (∼40) [9]. (**Table 2**)  Classical HIF1A regulated genes based on key publications [6, 9]SERPINE1SLCA1/3TFTFRCTGFB3
Genes (5): CITED2, CP, EDN1, ENO1, EPO
